Paper: PMC5670244 (part 9 of 24)
Source: Rummagene, which extracts columns of genes from supplementary tables. Genes are given as human symbols even where the study used another organism, and not in the table's order.

Column: 41598_2017_15221_MOESM6_ESM.xlsx-GlattOut-Unnamed_65
Caption: The constructed network contained 21**5**  Supplementary Table 5
Genes (1119): GAB1 RPL31 RP2 NAA16 LCK RPS10 SRSF8 DENND11 ENOPH1 LTB4R GTF2B UBE2V1 SNX1 RPL26 LMF1 FKBP9 MTHFS FOXO3 PDLIM7 RBM47 GEMIN5 SLAMF6 DCTN4 RRP1B RFX1 CLTC RPL32 KLF6 HACD3 ELMO1 LY9 NUMB TMEM102 RMND1 MTREX GOLT1B WWP2 PPP4R2 TCTN2 CAPZA1 FUBP1 NUDT16 ENTR1 SHPRH UBXN7 MIEN1 PAQR8 TRAF5 PGD RPL23 PAF1 SUSD6 WDTC1 DDX50 ZNF302 TIMM17A RAF1 LAMTOR3 MAPKAPK2 RPS7 SMARCAL1 OSER1 NCOA5 RAB7A RGS2 OGA PHC2 CUL1 UPF3A SUCLG2 SMC2 SF3B3 EDEM2 SLC25A38 TNFRSF1A NSMCE4A TP53I11 INKA2 PGM1 ZNF761 TXNL4A GIT2 RRP1 DDB2 PRKCD TAMALIN SART1 MAP1LC3B2 CDK5RAP1 TMEM181 KPNA1 WDR11 RPL7 NIF3L1 ZSCAN21 ZNF517 QTRT1 ZNF397 ZFP62 LSM10 SLC12A6 VPS26A CDK19 KRR1 PIK3CD PPP3CA NCOA1 TYK2 TBXAS1 LRCH4 ZNF691 SPICE1 RGL2 TM9SF1 PILRA HPS4 STXBP3 MOB3B SERPINB1 NECAB2 TPP1 SAMD10 TMEM71 CALCOCO1 WWP1 RXRA FBXO33 FLII DNAJC15 VCAN ITPRIP SORT1 CMTM6 SLC25A25 PSEN1 DMXL2 PRKACB HHLA1 KBTBD2 COP1 WNT10B OS9 FAM20B UBXN2B SLC26A11 FAM53C TRNAU1AP TAB2 SPTB WAC RHOA DTWD2 PLEKHA1 IL6R INMT RNF125 HNRNPH1 MRPS31 VPS13A YIPF3 TBC1D32 QPCT HACD4 RAB5A MAP4K4 CNBP PMS2 IFNGR2 XRCC6 SRF SNRPB2 MARK2 CNOT2 NUDCD3 DCUN1D4 PYCARD STRBP NCF4 SLC19A1 MPEG1 RASSF3 ZDHHC18 YES1 ZMYND11 TBC1D10B TELO2 HK2 PPM1A TYMP FFAR2 ITFG2 RABEP2 CRK LAT S100A9 KDM3B SELENOM MDC1 DDHD2 GDI1 MREG COX16 DNAAF11 MCCC1 FBRS TXNL4B MLLT3 CDC23 XYLT1 DHX34 RPL3 YPEL5 EPRS1 ILF3 CASS4 UNC13D CYB5A TLE4 CKAP4 RPUSD1 RPL37A MPI MAPKAPK5 STAT5B PRAM1 CUZD1 SNRPC TSPAN33 RBP7 FMNL1 OSTF1 RPL30 WDR12 NFIL3 CDH26 CXCR2 RPS6KA2 TMPRSS13 SLC45A4 PLXDC2 ZNF592 GMPR2 ZNF286A PELI2 KDM6A OTUD6B SLC43A2 ITGAX NDFIP2 ZPR1 POLR1A CASK CHMP1B HERPUD1 LETMD1 CD84 RPL9 PTOV1 ZNF831 PANK3 SCYL2 RIT1 KIDINS220 OSBPL2 DDX24 RAB32 MRPL44 UBN1 TIMP1 PPAT RBBP5 STX3 RCOR1 IGF1R TLE3 HMOX2 SNRPE TMCO6 FRAT1 PPP4C DGCR2 WDR59 EIF2B5 MRPS7 GRAMD1A ZNF124 EMG1 GNAI3 TMEM140 ZFYVE1 RAC1 ZC3H8 SP1 SNUPN EEF2KMT XRCC3 MAML1 SUPT4H1 RASSF5 PHGDH MNT RMI1 ZDHHC4 ESYT1 MPZL3 CFAP298 ZMPSTE24 PSMD5 ERGIC1 ZSWIM6 ST8SIA1 TDRD3 TFE3 WIPF2 MAP3K2 G3BP1 PNRC1 SARAF NUDT14 PLPPR2 ZNF512B ITGB3BP EDRF1 TSPAN14 RAN USP19 CDC50A RNF10 PCNX1 NEK7 LHFPL2 CCDC66 NUP155 PASK KLF13 RPL21 SPAG9 FKBP1A WDFY4 DPEP2 CA4 NOL11 TTLL3 RAB2B RPL5 DGKE PCMTD1 POP5 NCK1 PEAK3 OSBPL11 PHF12 RSPH14 SYNRG GRB2 RCN1 GBA2 RAD23A ITSN2 NUFIP2 THOC5 RUFY2 ZNF414 VTA1 IL11RA NRIP2 SH3BP5L CHIC1 NMUR1 TIMM21 PHF23 MMP25 SLC11A1 IMPDH1 PURB SEC11C SRSF7 UPF1 XPO5 UBA1 RHOG TMEM120A ZXDB ZBED8L ZFAND3 SH2D1A MRPS12 NECAP1 MRRF TMUB1 KDM2B UBE2D1 ZNF540 HGH1 GNL1 ZNF485 USP4 SLC35A2 SNRNP35 NCF2 PTGR3 PPP1R18 HMGA1 RNF111 UHMK1 DENND10 REXO1 RPSA PPA2 CPLANE1 OAZ2 TMEM192 TCIRG1 KDM4B SHOC2 NUAK2 INO80 GLE1 REPS2 FBXL13 SIRPA RPL12 HBS1L ZNF287 XPO4 DBR1 RALB UBR2 MOB3A XRCC5 WDR27 FANCC NOC4L DCAF17 ZBTB5 MIDN SRSF3 SNRPF EP300 LYN LARP4 RTN3 DNTTIP1 TBX21 RIPK1 PFKFB4 UBR3 SOWAHD RFNG RORA UBE4B ZHX1 PTAFR IL17RA IP6K1 CNOT12 ZNF75A EXTL3 TSPAN31 MAPK1 OBSCN WDR3 GCLC NUP58 SOS2 HNRNPH2 ELOB CDC42EP2 FAM91A1 PTCRA NUP188 SHMT2 TMED7 SEC13 RNF41 UQCC1 PTPRE NCOA2 NPM1 MED18 CTSS IER3IP1 UFM1 USP9X RPL36A MCCC2 SETD1B ZNF22 WHAMM SMCHD1 UBE2R2 ZFP64 SRGN DDX3X PSME4 EXOSC8 SMYD4 NOP58 OSGIN1 MED28 DROSHA UBE2A STX6 RPS6KA1 TCERG1 IL7R KLF12 LACTB GOPC MS4A6A MAST3 POLD2 SKP1 KIF21B CXorf38 SVIP PIK3CG SNX10 RINT1 OSGIN2 PPFIBP1 SRSF2 NDUFAF1 UBLCP1 OPA1 USP9Y RPL39 LAT2 FOSL2 MRPL3 TMEM242 PLCD1 KIAA1586 SMARCD3 RBM22 IFT74 UNC119 NUCLEOLIN ST6GALNAC3 N4BP1 RNF24 USP32 TLCD2 SCMH1 LYAR RASGRP4 LMTK2 DUSP12 TMEM121B PYHIN1 UFC1 RPL34 LMBRD1 NHP2 SSBP4 P4HTM POGK ZWILCH NRBF2 SNX13 SF3B4 NEU1 S1PR1 RPLP1 STAG2 ELAC1 C8orf33 MRPL36 BRD9 DOK3 HSDL2 CLIC1 WDR26 TOMM22 TSC22D3 TLR1 SKIC8 PRKX RUNX3 LMF2 KLRK1 NOLC1 BCL6 RGS14 KRI1 DNAJC19 PELI1 RNF170 KTI12 SLC38A6 CDC123 PLEKHB1 EXOSC10 LANCL2 LSM11 CAND1 SH3GLB2 PDE3B RAB33B PRDX5 FBF1 SNRNP70 PDCD11 COG2 LTV1 STAT4 GOSR2 MATR3 SNX6 PRDX2 PSMB7 PACS1 ZNF746 RRM2B CLEC1A MYO1F SAP30L DPAGT1 SPN PPM1H RPS27 DDX18 MRPS21 TTLL12 PLD4 RASSF2 TAMM41 UGT8 GCA CERS2 THOC3 DENND2D DDX19A PPP3CC LRRK2 PREX1 CAPZA2 NDEL1 IFFO2 PUM3 GNG5 DNAJC2 PSAP UTP20 TMX2 VASP RPLP0 FLI1 XKR8 OR52K2 MEGF9 OGFR PPWD1 ZNF790 DCP2 TRMT6 YEATS4 DEF8 UBE4A DNPEP SBNO2 GSPT1 NMNAT1 MAP2K4 TCEA1 MAN2B1 HNMT PPP1R8 PANX2 SCRIB DOP1A RAB1A HEMK2 GNB5 RPL7A CCDC88C DCUN1D5 TRAFD1 YTHDC2 SLC1A4 TPD52L2 ZNF106 LAPTM4A TMEM115 WBP2 SLC24A1 NOL10 ZBTB24 FCHO2 TM9SF2 FAM133B LRRFIP1 FASTKD2 RPL29 EXD2 MECR TRPV2 ZNF775 CTDNEP1 ULK3 LASP1 NACC2 GMFG RLIM CTNNA1 FNIP1 TADA2B DYSF CHD6 RAB11FIP1 RPL6 TRMT61A IL1RN CHMP2A ERG28 RPL22 UBE2W CELF2 CXCR1 WAS CMTM1 CHIC2 POLA1 SLC31A2 KIN CKAP5 MLKL JADE2 B9D2 SUPT16H TSEN34 MXD1 MVP TMEM201 PAK1 FUT7 SLC15A3 GRINA JDP2 JMJD4 VSIR PGK1 SLC25A36 NUCKS1 SNRPD2 TLCD5 SQOR STARD3 KBTBD3 TFEB PTCD3 THBS1 ZNF845 NDUFB11 UBE2B RIF1 HIPK1 TRAPPC14 ZNF510 SSH2 PRKCH BCL2A1 WDR89 MIMS1 KIF18B YPEL3 MARF1 DVL3 USP36 MKLN1 KLHL2 PPM1M TNRC18 PTEN WDCP TMCC3 SNAPC3 RASGRP1 MKNK2 KMT2E SUN1 MEX3C SLC6A6 SLC71A1 RSRC2 MRPS25 CNOT9 EIF2B3 SH3BGRL2 MOGS HCLS1 ITPRID2 SLC38A1 PPM1D TDRD7 NUP54 MAP3K3 MBOAT7 HSPA6 RPUSD3 LPXN ZNF146 SORD RPS4X MTMR3 KCMF1 SUFU KLHL21 NADK SDCBP CDKAL1 TOMM70 TMEM41B KDM4C DDX47 GCFC2 GNB4 XK CUL3 TRPM7 PSMC1 ZNF37A NSUN2 DPH2 TMCO4 MRPL9 NOC3L FGD3 RPIA SP3 ZGPAT NAA15 TSPO PIN1 TMPO KIAA0040 RASA3 HGS RPL11 MAP2K3 TBXA2R PXN SMYD2 TNIP1 USP22 KPNB1 MSH2 SUGT1 PUS10 HK1 JMJD1C NPEPL1 ZNF546 IGF2R RBBP7 PPP1R3B SLC25A32 TGFBI FNDC3B HSPA9 DCAF1 PRRG4 IFNGR1 TUG1 STAT6 FBXO25 RPS12 ZNF248 ZNF507 JAK3 MOAP1 PPP1R21 RFK PIP4P2 PGRMC2 GNB2 SRSF1 TMEM59 TOR1A PPM1G GNPTAB NDUFA9 PCDH9 SSB SAMD4B MKNK1 MRPL40 UBE2E2 USP11 GRPEL2 ST3GAL2 PLXNC1 H3-3B ELOC TPX2 SCAF1 TMEM91 SF3B6 ME2 PLEKHG4 EXT2 CXCR4 ZDHHC16 NOP10 ATAD5 CTBP2 ETF1 THUMPD1 SEL1L PHF20L1 KDM5C SRM TECPR1 PRKACA CAB39 ZNF91 RTN4 DCTD PELO STRN4 SDAD1 TALDO1 CSF3R SLC25A26 FYN EID1 VPS13C TMEM167B MRPS34 EIF1AX SPI1 RAB5B IDS RHBDD3 ZBTB11 ZBTB33 PRR13 PDCL3 STXBP2 FCGRT CENPV RANBP6 VENTX PNPLA8 DDX28 EIF5B ZFYVE16 KDM5A NKAP THAP9 STX10 MRM3 LYST DPY19L4 CLDN9 DMPK WARS2 RNF122 BAZ1A MBNL3 RAB36 GSK3B LBH SAMD9 XPR1 PAK1IP1 KCNQ1 MPZL2 RICTOR PACSIN2 MTBP LTBP2 RNF149 PTPRC WDPCP TBC1D23 YDJC POMGNT1 PTMA SMG5 PLAUR ZMIZ1 TAF9 IL4R SRPK2 SLC12A4 KDM5D GDE1 NDUFB6 PPA1 CCAR1 TMEM43 CDIPT RPL18A ITPA CMTM2 FTSJ1 SUPT5H CRTC2 CASC3 RETREG2 RAB21 CDC42SE1 ZAP70 SAV1 KIAA0232 MAP4K2 RB1CC1 MRFAP1L1 PITPNM1 SLC41A3 VPS41 CEACAM4 UBAP2 PEX1 VAMP3 NDUFAF4 ZDHHC7 GABARAPL2 RPL13A CHMP3 MICAL3 ZFP36L1 PRMT2 TDP1 RBM42 RARA BPNT1 TAF5L PXK PRKCQ MPHOSPH10 VAMP8 DUS1L DVL2 GIMAP7 PPM1B ZER1 LRBA SCAF11 ZNF780A MRTO4 CR1 MTA1 XRCC4 LRTOMT DYRK2 FBXO32 ZNF267 TMEM109 HADH ULK1 HLTF RPS20 KCND1 INTS7 PTBP3 PAQR6 CYP2D7 ZNF354A ZNF618 ZNF571 RAD51B DET1 VCP GNAI2 RAB5C PPP4R1 LTK TNFSF10 BKGD MKS1 PHB1 TRMT1 PPP2R2B GEMIN6 CPEB4 HRH2 PRPF39 ORMDL3 EIF4EBP2 FYB1 CNPY3 PLEKHM1 ZBTB7B ZNF518A IRAG1 DDX1 CYB5B QTMAN TRAK2 PRSS33 RSBN1L WASF2 NUP98 CBFA2T2 HNRNPK DEXI MED13L SLU7 ZCCHC7 RPS6KC1 USP46 ZNF320 CCDC47 SS18 GNA13 MPZ ZNF260 TIGD7 ADGRL1 TANK PNPLA1 CYRIB NFAM1 MTFMT PYGL TBL1X UBAP1

Column: 41598_2017_15221_MOESM6_ESM.xlsx-GlattOut-Unnamed_67
Caption: The constructed network contained 21**5**  Supplementary Table 5
Genes (1110): PTPN2 MAP3K8 STK40 TST KCNE3 ZNF512 SP3 FARS2 RAB35 ZNF106 SCARB2 ZNF593 NIPBL MEGF9 FBXO38 NDUFA6 CDC50A ZMYND19 TMEM102 TPM1 RGS2 LARP4 ZFAND3 TRPC4AP PRKCD NF2 CNOT3 MX2 YWHAE LPXN GAB2 LAT JMJD6 NOP14 RPL7L1 ST8SIA4 RHOA RBBP7 PCBP1 FUT7 CEP63 SUN1 ID3 C5AR1 RFC1 PPP2CA SNAP23 MPHOSPH9 GPR183 KAT8 RFNG ZYX PRR13 RAB1A OSBPL11 CPAP KLHL21 SCAF1 GABARAPL2 PATJ SVIL RFX1 PHKB RPL18 RNF13 SMARCD2 NBR1 IARS1 PLEKHM1 VTA1 TPRKB SH3KBP1 PSMD13 CANT1 ZNF792 LRRK1 SLC25A19 NOL11 CFLAR IMPDH1 RASSF2 SYNGR2 CA5B GPSM3 NRDC ZFAND5 UCHL5 HIRIP3 CA4 TRPV2 TOPORS IER3IP1 PRDM8 TMC6 GEMIN2 ITPK1 RAB1B KDM3A PEBP1 PRKACB DNASE1L1 METTL2A COP1 RPL4 PATZ1 STRBP PLIN3 RUVBL1 PLAUR COX10 ZC3H14 PPIL4 H3-3B RNF111 PPFIA1 RAB7A ELL RPL3 QPCT GPN1 DYNLT1 PAPOLG CTSZ YDJC GMFG FBXO33 PSMG3 NADK ZAP70 NSUN2 MTAP CAMK2G WAPL DDX18 USP12 FASTKD2 PPP1R12C IFNGR2 MGAM FNDC3B GLS CEACAM3 VAMP3 CHST11 RHOT1 VGLL4 ZNF649 LARS2 THOC5 EVL RLF TBL1XR1 NCF2 TPD52L2 FAM53C IL1RAP KCTD6 PPP3CC PPM1A RRM2B PTCD3 ZNF530 EGLN2 NLRC3 TRMT5 MPI YIPF1 SLC39A14 RPL5 NOTCH1 KDM6B CHMP1B KLHL2 ZBTB7B TMEM71 TSEN34 ZNF18 TNFRSF1A VPS28 SART3 ZNF516 IRF2 NOP2 KDM2B SLC5A9 MBP FBXW8 RASA3 RAB11FIP1 RPS14 LCK TBC1D1 TNIP1 CLIC1 RXRA YTHDC1 TMTC3 NFE2 PAAF1 RABL2B THOC7 CDK5RAP1 REPS2 SPAG5 CCDC91 MYO9A IL17RA TEX10 SNX10 PLCG2 NUP205 ULK1 NCF1 THAP6 LANCL2 TRAF7 RNF115 TMEM147 WBP2 PTPRK WWP2 SREK1 ZNF146 PKIA MYO1F RPS10 SSBP4 NPM1 ZNF92 SPOPL EI24 GPR174 RPGRIP1 RHOG TIGD2 WDTC1 STAT6 IL6R MAP2K4 PIP4P2 SLC33A1 MTERF3 BLTP3B NEK1 GFER YIPF4 ZFP3 NAF1 PANX2 DHX35 RNF149 RPS2 ORC5 CCPG1 RAD23B NAT10 PRP4K TSPAN9 TNRC6C RETREG2 ZBTB39 CCDC9 NPEPPS SLAMF6 MRPL40 TRIP4 DYRK1A FBXL13 RAB2A NOD2 RPS4Y1 EOLA2 ITPRIP ELK4 UBR2 ATG16L2 TM7SF3 NUDCD3 FTL ZNF35 STAT3 DEXI FKBP3 KIF3C HAUS6 RNASEL TPP2 PPP2R3C JDP2 YARS1 RPS4X NANS RMND1 ULK3 RPS27 TTLL1 SOS2 SMARCAD1 LATS2 SCAMP2 TFAP4 IMP3 SEC11A SLC16A3 FDX2 MKLN1 RAF1 SS18L2 TMEM87A WDR44 HEATR1 SERTAD1 FMNL1 ZNF430 ZNF687 ZNF646 TBC1D22B ZNF827 MED8 IFT80 PPP1R15A DOCK5 EXOSC10 GAB1 EIF5B TAGLN2 PRPF39 UGGT2 LRTOMT PTPRE SLC4A7 PPP3CA TLE4 DOK3 TBC1D9 FYCO1 SREBF2 PPRC1 ELOVL5 ZSWIM6 TSR1 LY96 SCAF11 GALNT3 NUP188 MKNK1 ZNF83 ZNF624 PFKFB4 PRKCQ TMCO1 ZMAT5 RPS19 IFT46 RNF24 MOB3B CDIN1 NOL8 NAE1 PNO1 DCTN5 HSPA1A THBS3 SRSF3 RAB11A CXCR2 SLC16A7 PTPN22 CHD6 MARF1 EPS15L1 RALB DAZAP2 LRIG2 MAPK1 SLK SLAMF1 YWHAB SETX RPL31 USP9Y CLYBL PGLS SLC29A1 NRBF2 MMAA MCCC2 VCP TAF9 KTI12 MYBL1 DDX24 ITPA RAB5A MSL2 DENND5A PLEK DCTN4 SART1 ZNF841 BLTP1 RPL32 DRG2 KREMEN1 TRAPPC2 ZHX2 THNSL1 PTGS1 ZNF142 RPS20 MTA1 PCBP2 KIAA0753 ZMYND11 PTP4A1 NUDT15 COA7 ZNF599 CEP41 ABRAXAS1 LRP10 SARAF SYNCRIP PHF14 NAA25 RPL37A PWWP2B IFRD2 RPUSD4 ZNF10 PLEKHA1 SLC25A37 DCUN1D4 ZNF319 LSM2 SBNO2 PBX2 SPTY2D1 RPS27A SKIC8 ZNF414 ZNF697 MGRN1 SPAG1 SLC35A2 TAF3 GNA13 TRAT1 ZNF555 KATNIP CLK3 MRPS33 TM9SF2 KBTBD2 UBE2B CCNDBP1 NCBP1 FAM162A ZWILCH TBXAS1 MTMR3 MCTP1 PRMT2IP TNFRSF1B TRIP11 UTP25 MAF PHC2 CD46 SETD1B CYCS UBE4B FOXJ2 MXD1 TCEA1 PHF20L1 DTX3 MOAP1 TSPO BRI3 FAM174A UNC50 BIN3 SSU72 UBA2 PVR MRPS2 KIZ LPCAT2 NCEH1 VPS4B SUPT7L RNF44 TMEM126A PGAM5 PLCG1 RPL26 RPL24 CDIPT ATOSB RASSF3 GRK6 IRAG1 KLF7 GGA3 MLKL USP54 TASOR PTBP3 PAIP2 TMED10 SKP2 RELT ERG28 ECE1 TFE3 RGS19 ZW10 WAC USP32 KCTD2 MLLT6 RPS11 CKAP5 UBAP1 KIF20B TIMM17A MANBA DCTD MSMO1 NAP1L4 ZDHHC18 RIPOR2 PRDX5 PLPP1 RIT1 KCTD9 MCU UTP20 ZNF248 ZNF263 NMI HIP1 POLD4 LPGAT1 ZC3H11A NCSTN LSM11 CSF2RB PSEN1 PHOSPHO1 SRSF1 RPL13A UQCC1 BLOC1S2 EPRS1 GALT HNRNPR TWF2 NCLN RHOB ADGRE3 EHMT2 MATR3 SP1 FBRS UTP3 ZEB1 SIKE1 ZNF831 DCTPP1 LANCL1 REM2 TXNL1 PRKX S1PR5 KPNA5 PYGL NUP155 NFIL3 MGA RPL6 TYMS IFT52 GNAI2 POLD1 SIPA1L1 MTHFD1 CLEC7A UBXN11 RICTOR DCAF1 XPO4 PURA LILRA6 ZNF320 IL13RA1 GPAM SP100 RALGAPB ITK PKN2 FBXO4 RC3H1 DET1 RPL19 LYN ZBTB41 ZNF438 WDR36 MRPS31 MOB3A MED9 PIGU HACD3 P4HTM MPV17 SLC25A6 PDLIM7 MED16 URM1 ERAL1 METAP2 UPF1 BROX VAV1 SIGLEC8 HNRNPK ZNF420 TRIM32 OSBPL9 ZCCHC4 RIPK3 RAC1 RPL9 RPRD1A GLOD4 MAP3K2 CARNMT1 GIMAP6 SELENOT RTN3 CDKAL1 USP10 ADGRG3 PRKACA PILRA TIPE2 MYO1C SNX3 DCAF16 EIF1AX ZNF91 TTC27 MTFMT MRPS27 LIPT1 PPP1CA HSBP1 MRPL19 MAPK11 RBMX GPS2 NNT STX3 PLXNA3 PLB1 IFI30 RPL10A PNPLA6 DDX19A DDX55 MKRN1 RPS6KA2 STX4 ZBTB24 MRPL57 DROSHA SH2B1 SCFD1 SFXN5 HNRNPH2 VPREB3 LAGE3 WDR26 RAB3D TATDN2 ZNF410 NTAQ1 PDHA1 MTMR1 SLC25A15 RNF130 TRIM24 ZBTB44 RBM10 RRP1B PDIA3 MIDN MAP1LC3B ZNF680 CHST15 SNX22 TSC22D4 TRPM6 NUP160 TP53I13 LIX1L VCAN PTAFR ZBTB34 ZNF318 ERCC3 VASP RASGRP4 GTF3A PANK2 NUCB1 DTWD2 PGK1 UBA1 WRNIP1 SRGN GCA SLMAP RPL36A CAPRIN2 NRIP2 EXOC1 PARP3 MAP3K12 EMG1 PHAX TALDO1 DEDD2 DDHD2 TRMT1L PPA1 IL4R RNF41 PINK1 SHOC2 SELENOM S1PR1 ZNF746 LSS DNM2 RPL27A SLC37A1 SIPA1 PAM TNFAIP6 GNG5 SLU7 HMGCR CREBL2 NUCLEOLIN DDX50 ELMO1 CFAP58 GDAP1 VARS1 DHX15 ZDHHC4 USP33 RANGAP1 SESN1 SDCBP RP2 SMARCA5 ZNF512B FNBP1 DNAJC2 FTSJ1 TMF1 GIMAP7 CEACAM4 TNKS2 RPL23A NUTF2 IFFO2 R3HDM4 TMEM138 PSMA5 PRKCH MARK4 ZNHIT3 ESF1 KIN TNFSF14 BEST1 EXOC3 MAP3K20 ZNF33A CDK4 RPS15 POGLUT1 SLC49A4 RAB22A PTMA KIAA0232 CXCR1 SRPRB HSPA6 NEK6 RELL1 NFATC2IP WDR75 LNX2 MTMR2 NHS YPEL3 SLC2A1 CFAP44 MSL1 GSTCD RPL15 PREX1 RABIF SLC25A26 SRSF8 DOCK11 WDR3 MAP3K3 TMEM140 COX11 HACE1 MTMR10 ZNF276 TXLNG OTX1 PCNX2 NOL9 NUP210 SUMO1 ME2 GRINA MBOAT7 CFAP298 TFEC CRY1 GLIPR2 PPP4C ZER1 NSA2 RPL7A KDM6A TGM3 PAFAH1B2 RAB8A MAGEH1 CHIC2 PDGFD RNF6 SLC44A2 SEMA4B LMNB1 KAT6B MRPL47 SPNS3 SEC61G STX11 PRKD2 TBC1D32 SCRN1 CMTM6 RPL34 FOXO4 RPL35 FARSA RAB31 GALNT7 SPAG7 RPS6 MPZ GBA2 GART SPI1 TMEM115 TAB2 FLOT2 DDHD1 TBL1X CPD DEF8 ZNF594 HSD17B11 IGFBP3 WBP4 RPSA UBXN2B HOOK3 NDUFA5 XRCC4 PHF21A VSIR TRAF5 USP4 RAB5C DCUN1D5 UNC119 GLT1D1 FAM120A YTHDF3 EIF3B POLR3H ILF2 SENP1 DENND10 RFTN1 RSAD1 SPG7 ACKR3 PARN RPS23 U2SURP NFX1 TOP1 WAS ORMDL3 PGAP3 SUPT16H CDK19 CRIPT SNRNP70 TSEN54 SACM1L PDXDC1 CSF3R OSBPL2 ENTPD1 OLIG2 SF3B3 XPNPEP1 LRCH4 TRAF3IP3 SLC20A2 NFAM1 PKIG SYF2 MRPS17 SMAD2 DHCR7 LAMP2 MTCH1 DENND11 PRKAR1B YIPF3 CDC23 MAP3K14 TNFRSF10C SAP18 TTF2 F2RL1 FOXO3 KPNA4 NSMCE3 FXR2 TOMM7 RIN3 MTBP USP49 OGFOD1 DHRS7B USP14 TNRC18 IP6K1 SPAG9 NT5C RGS14 SACS EIF4A2 STAG2 CASP8AP2 PELI2 SLC43A2 GNB2 SATB1 PYGM SIGMAR1 SCAMP4 DPH3 FOS RORA RBM47 TMEM161A SLC19A1 PI4K2B RPS13 TSG101 DENND3 TYK2 STK25 TAF4B SEC24D RPS6KC1 VPS13A TNFSF8 ZBTB4 NUP214 FCMR RPL23 RBM23 TRAPPC8 MDN1 RBM7 MARK2 MAP7D3 PXN SLC6A6 PEMT ITGB7 MTERF2 ITCH SCYL2 SRP9 ETAA1 WIPF2 MAPKAPK5 HPS4 KPNB1 NUMB KIF13A CYB5B RGPD6 MRPS21 ZNF528 SKIL TCIRG1 C18orf32 DDX39A STRN4 HGS ZNF281 RAB5B ILF3 SLC38A1 RPS6KA1 NTHL1 OLFM2 KDM3B RSRC1 CAPZA2 PHF12 IQSEC1 RAB27A UBE2W PMVK PSMG2 ZNF529 CCT2 CLASP2 MCM3 ZNF518A SLC12A6 GDI1 INTS4 OAZ2 MAU2 NDUFV1 RBBP5 SLC15A3 CNN2 DHRS7 MS4A1 TMEM109 TAF1D RIF1 NFS1 LIN7C DNAJA3 ZNFX1 STXBP2 SMCHD1 ELP1 TCTN2 CES3 CUL4B TXNL4A PPP5C GPS1 JMJD1C GOLGA7B TRIM25 SORL1 ZNF350 LRRC20 TFDP2 RPP21 TOMM70 MED13L MON1A THTPA RNF26 NIN SPRYD4 INTS9 LTBP2 PPP2R1B PPP1R3B ZRANB2 RABGGTB GBE1 BAZ2B ZUP1 ZNF138 SKA2 NDUFAF4 YPEL5 RAB21

Column: 41598_2017_15221_MOESM6_ESM.xlsx-GlattOut-Unnamed_69
Caption: The constructed network contained 21**5**  Supplementary Table 5
Genes (1057): TRAF5 SEH1L FCGRT SPI1 ZNF181 SLC35C1 VAMP7 CPEB4 TOP1 MPP1 ZNF428 KDM5B PA2G4 NFAM1 TXN TUBA1A GPD1L DGAT2 NLRC3 DOCK8 HDDC2 CLYBL KIF13A SMAD3 FOSL2 PITPNA LRRC40 ITPRID2 ZFR ZNF554 TRAFD1 SRPRA RPSA LCMT1 MRE11 ZNF668 RHOT2 OFD1 PRKAR2A GAPVD1 NPR2 SLC12A6 LAPTM4B DENND3 HGS ZNF267 SBNO2 PDLIM7 RAD21 ZBTB33 TMBIM6 SLC30A7 PDE6B NCAPD2 CDC34 PINX1 KPNA1 FNIP1 PGD MTRR PRKACB KPNB1 PSEN1 NDUFS7 NIBAN1 COX18 MOB1A WDR89 CROT TIMM21 PPP6C TP53INP1 NUMB IP6K1 TALDO1 IRF2 NASP ZNF37A TSGA10 PASK THUMPD3 UBAC1 IFFO2 RFX1 TBC1D2 TOMM70 NHERF1 TUT4 MTMR3 SDF4 RAB3D SLC25A37 THOC1 GABARAPL1 ZNF34 NOD2 NCOA2 UBXN8 CHFR LETM1 ZNF746 MRPL3 ITGB1BP1 PATL1 DTX2 MED27 TMEM223 SOCS4 DCAF12 EXOC2 FAM53C GRB2 KDM6B LRTOMT MPZL3 RPS6KA1 GLT1D1 VPS13A TOMM40 CHMP1B SOS2 STAG1 RAB11A STAT6 PREX1 MSN PTPN4 NR3C1 SRGAP3 UHRF1 TNRC18 NLRP12 ZNF354A GDAP1 TMEM209 PRIM1 TNFRSF1A PTEN GNB2 MRPL16 TMEM106C USF1 UBE2W CD2AP TRIM14 NRBF2 PLPP6 TIMM8A MCM7 USP9Y PPA1 SLC4A4 RBM45 HSD17B11 CYP2U1 CHIC2 KIAA0753 TAOK3 ZNF324 MRPS27 RPS12 MYO9B PPP2R5A PRCP SFXN5 SNRPD3 DCTPP1 ZDHHC4 DDX24 RNF146 MATK PDAP1 ZBTB40 ERCC3 ZNF532 SMYD5 ZC3H18 RNF130 PACSIN2 RPS20 MSL1 UTP4 KRT23 OGT CHST11 TRAPPC8 PIGW CCDC14 LCK RPL6 CASC3 GUF1 GFM1 COTL1 WBP2 RABIF HIBCH UBXN4 ULK1 ZBED11 EXOC6 SGTA CLEC4E MRPL9 TLE4 TET2 NOP56 ZFP82 SLC25A44 ZNF318 ICE2 EPHB1 MBOAT7 GAB2 ZNF800 CMTR2 KCMF1 TNFRSF12A MRPS31 THYN1 MLF2 COIL ULK3 TTC3 RAB5C CCNJL SFMBT1 GPR18 ETV6 PXN GRINA UBA2 SPPL2B UQCRC2 RLIG1 WAC TRIM8 FMNL1 LASP1 TCEAL4 NGRN STK25 PACS1 DUS1L SGSM1 TRMT61A NOL11 PYCARD HNRNPH2 UBE2N SKIL TRIOBP H3-3B ZFYVE16 TECPR2 IQSEC1 RPL38 MAML1 ZNF600 RING1 TGFA PUM3 FTSJ3 HBP1 SLC44A2 MAP3K2 LANCL2 PDZD4 LRCH3 RANBP1 POLD2 ZBTB4 KATNA1 YTHDF2 FASTKD2 RAB5A KLHL12 LMAN1 IKZF4 PAIP2 C5AR1 KRABD5 TGFBR3 RAPGEFL1 SCMH1 JDP2 VMP1 SMCHD1 PIGN FDX2 RPS4X SNX11 GAB1 DYSF JAK3 MECR MMADHC SCAMP2 UBAP2L RHOG IPMK SSBP1 NIT2 MRPL1 DDX42 OXSR1 RPL15 ZFAND1 HDAC5 DEXI YWHAE AFG2A TM9SF1 GPSM3 CAND1 ZNF276 DDB2 RAB31 IGF2R SHPK TRIM32 OSBPL3 NAIF1 SPAG9 DYNC2H1 RPS27A SREK1IP1 NIPBL SLU7 VMA21 ZNF664 MTMR4 RPL34 SF3B4 NRM PADI2 ZC3H11A ZNHIT6 TC2N NFYA NME3 SLC9D1 ZNF83 SRGN FLII NPRL3 RSL1D1 MRPS18C RPGR KANSL2 SEC14L4 KDM4B CCT4 MRPL48 ZNF622 GTPBP8 RBCK1 SHMT2 FTL TBL1X TNFAIP6 UBR2 DPH3 EVL WDR82 MAP3K3 TRIM59 TSPAN32 TCP11L2 RPS29 SP1 CUTA CD53 CEP290 TMEM126B LRRC8C QPCT RGS2 PDPK1 MIDN NEDD9 RPS6 FBXO21 CDC42SE1 USP32 RFX2 STRBP UCHL5 S1PR5 CYP2R1 IGSF8 MANBA SNX6 PRELID1 DNAJC19 UBL4A MCM8 R3HDM4 TRAF1 NDRG3 DOCK10 KIAA0232 RPE SLC25A26 KIAA1191 FGD3 GLOD4 SPRYD4 ZNF644 UBN1 SCRIB CARNMT1 YIPF3 KDM3B RPS28 SERPINE1 TM9SF4 CSF3R THAP12 RBM23 RBBP7 TAB2 RABEP1 SHISA5 PIM3 USP3 DENND5A COX11 RAP1GAP2 LFNG ZNF10 SLC11A1 MRPL17 FTSJ1 GMIP CARD8 ELP4 PMPCA CDK10 RIN3 PPP4C SNX13 OPA1 LRRC4 PILRA PNRC1 PIK3CD VEGFB POLH SNAP23 UBAP1 DLST SAMSN1 DNM2 MPZ ZNF516 PDCD11 CEACAM3 NECTIN1 LILRA1 MYO9A RASGRP4 CFAP44 SLC41A1 ZNF706 USP4 PKN2 CSNK1D TCEA1 RRM2B NR2C1 DDX27 DCUN1D4 PRKX CSNK1G2 ZDHHC2 MOV10 CREB5 TPP2 COPS4 REPS2 MS4A1 RYK PRR14 SLC38A1 CAMTA2 EPRS1 WDFY3 LAS1L ZNF22 NUP205 PRPF19 METTL14 RPL30 TBC1D10B TTC39B DCAF1 CA4 PAX5 TADA3 CXCL16 SLC26A11 CYRIB SRSF10 RAF1 PSMB2 TMEM126A MTMR10 PINK1 CCNDBP1 SSBP4 FBRS NIP7 PPM1B S100A9 CEPT1 RGS19 MAPK14 R3HDM1 NINJ2 NUP37 NEO1 SLC29A1 STK40 ICE1 GHITM BID RUNX2 YPEL5 RGL2 RPL3 PEDS1 TIMCC PRR13 FLYWCH1 GBE1 FBXL13 DROSHA RRAGC KIF3A RORA RNF13 ISL2 ROCK2 NDEL1 IRAG1 RAP1A SMAD4 PIK3R6 RPL36A PPP4R3B DCP1B SNX25 PRDX3 EPHA4 NAA15 STAT3 MTO1 ZNF121 TMF1 RPS23 RAB7A CXCR2 CNN2 TTC27 ZNF18 RPL21 SCAMP4 DNAAF2 SLC1A5 PTGR3 DPH6 IL6R LPIN1 STAU1 POLR1A SMARCD1 XPR1 CRY1 NAB1 IRF2BPL NUAK2 DPH2 MEX3C RPL36 ZNF84 UTP25 BRWD3 NHLRC3 TIGD2 OSTM1 GORASP1 TREM1 TNFRSF25 BOD1 PPP5C SLC2A1 RIT1 RLIM POLR3D PAN3 TMEM59 INPP5A GIT2 SHOC2 PRKCD STX3 OR52K2 N4BP2 BTNL8 GCA MKRN1 TM9SF2 PBX2 MLLT6 USP53 OTUD5 MTA1 TMED7 STX12 RPS15 DEDD SIKE1 MED25 RGS12 MGA MEF2D PELI2 RPL32 CFLAR FRAT1 DICER1 MED9 WDR54 NOP58 PTCD3 MNDA P4HTM GIMAP7 KMT5B CDKAL1 MAGED2 YWHAB DNAJA3 PTMA PJA2 SMARCD3 UBE2B MAPKAP1 ZFP30 SP3 STXBP3 TRIM16 RBM47 LAMP2 MESD GGA2 UBE4B DAPK2 UBA1 ZNF778 THOC2 SELENOO TTC16 DIMT1 SAMHD1 IFRD2 EPS15L1 TOR1AIP1 KIF22 EXOSC8 MED13L VPS36 POLM RHBDD1 USP16 WASF2 SKI ZFAND3 MOSMO RPL13A SMC5 SAP30L MDH1 SLC19A1 POFUT1 DDX18 NIN RTTN QTMAN NR2C2AP DOK3 SLC4A7 TPMT LYSMD4 PHF12 SEMA7A IL1RN ZNF519 MCCC2 SPN OGA RAB21 TOPORS TLR4 ZNF827 LYN VAMP3 OS9 SRSF11 CAPZB PRDM8 SERPINH1 CLIP4 ENTPD1 WDTC1 PHF21A TFE3 SAP30BP CEP20 TSC22D4 NTHL1 DENND11 PPP1R15A TRAF7 RIC3 RPUSD2 RASSF3 RAB24 ZNF133 PLEKHM1 STN1 CLDN9 ZNF607 NIFK CNPY4 SDCBP OSER1 INMT RPL27A SLC9A1 GOLGA7B KLF12 BNIP2 SNX1 CELF2 CDK5R1 DDHD2 PSMD14 MAP4K2 PLXNC1 SMARCAD1 THNSL1 RTN3 ITFG2 TP53INP2 CCAR1 TSG101 POLR3E NAP1L4 SIT1 FBXO33 OSBPL2 RAD23B SACS RAB4B TAF12 SPTLC1 LSM11 SRSF8 MOB3A POLR2E PIGH TNFSF10 DDIT3 TRAPPC11 TOM1 KREMEN1 ZMYM4 CALCOCO1 SUPT4H1 TTLL1 PPM1A ZNF611 TLCD2 MTRES1 RPL37A SLC16A3 TPP1 ZDHHC18 ZNF146 ORAI1 TBC1D22A EID1 CYTH2 NFIL3 PRKCQ MAML3 GNE TCEAL3 KIAA0825 TTC33 RIC1 FBXO38 PLEKHG1 RHOA WIPF2 SOD1 CMTM1 RNF111 LSG1 CERT1 XPO4 MARF1 UBR7 STAT5B DDX19A RPL24 TPD52L2 ELF1 WAS WARS2 TRAF3IP3 RHOH PHC2 ZNF785 NLGN3 MAP7D3 TSEN34 SCYL2 LANCL1 TTC7B ZUP1 POLR3C SLCO3A1 OSBPL11 UPF1 UFM1 LAX1 GDI1 RPL35 TMEM102 DDX3X PCGF6 MLH1 ZNF782 RUVBL2 PPM1G SERTAD1 ZMIZ1 TRIM58 STXBP2 GDPD3 UXT ZFP36L2 LRPPRC POLR2M TNFRSF1B PNISR FAM3C RPL7 RCOR1 RAD50 IL1R2 TIMELESS CDK14 HCK NETO2 RGS6 UXS1 TLR7 HGH1 ZNF584 GIMAP6 MRTO4 VPS26A HNRNPK HS3ST3B1 POGK WHR1 DFFA EXTL2 MBP CRLF3 PHF6 S1PR1 EXOSC10 TRUB2 NAA50 TOGARAM1 CNOT3 EXOC8 MYO1F MAPKAPK3 GMFG SF3A3 GPATCH2 RPL23A SPOPL RPL5 ELP3 RPL12 LIMK2 SRSF6 ZNF274 TAF10 ZBED4 FCHO1 NDOR1 RP2 SLC25A32 SH3PXD2A ZKSCAN3 SLC6A6 ROCK1 FAM20B PIP4K2B PTTG1IP ZNF860 TMEM68 IQSEC2 ITPRIP ZNF91 IL17RA PFKFB4 NCF2 BCL2A1 NKIRAS2 GNPNAT1 KCNQ1 ZNF431 TMEM120A PPP1CC STIL VPS4B RPS8 EXOSC2 TPGS1 MYL12B CYREN NATD1 SSRP1 NCALD HEATR1 RASSF2 RPL19 POMP LAT2 RAB15 XAB2 LYST PEPD PAK2 WDR75 SCML1 MTHFD2L SLC25A36 TNNI2 MBD6 PLPP1 SKAP2 NT5C3A MEGF9 RELT TSPYL1 RB1CC1 IMMT CARD11 UBE2E1 RALB NDUFA6 SLC26A2 G3BP1 DOP1B UBE2V1 KIAA0513 RGL4 JMJD8 ELAC1 JARID2 SSB PEAK3 ZC4H2 DDX59 RARA SETX LTBP2 PHB2 QRSL1 PPP1R3B LPAR5 ESF1 CAB39 DDX50 TYW1 WWP1 PIP4P2 RGS14 PIK3R5 TRIM11 MGAM RNF149 PRPF39 SMPD3 UBE3C STX11 DCP2 ZMPSTE24 FOXO3 KCTD12 TGFB1 WWOX RAB32 NARS2 ZNF148 MXD1 KCNJ2 TMEM71 ZNF586 RAP2C MBNL3 SPHK2 ZFP62 PES1 NCF4 GTF3C5 LATS2 RXRA ADGRL1 NAT1 ENTPD5 GTF2H4 NUP98 KIDINS220 MCTP1 IKBKE TSR1 TRIM25 DHX34 KBTBD2 WWP2 SLC22A4 RPL18A DCTD TAF6L ZNF14 VASP KAT6B RIOX2 PALS1 POT1 USP19 ZER1 PAPOLG JRKL LY9 NDUFA12

Column: 41598_2017_15221_MOESM6_ESM.xlsx-GlattOut-Unnamed_71
Caption: The constructed network contained 21**5**  Supplementary Table 5
Genes (1033): GCA MBOAT1 SLAMF7 RAMAC HERPUD2 TBC1D10B IFT20 WIPF2 LSM10 DCTN4 CA5B RPL19 NDEL1 PREPL POLR3E MRPL3 N4BP3 UFM1 VTA1 CD47 PLXNC1 TRPM7 SUN1 GMIP SCYL2 THUMPD3 PPP1R35 MAP3K3 STK25 SLC6A6 GLIPR1 TALDO1 UROS ZNF618 WBP2 SPAG9 DROSHA ZNF784 GREB1 RPS16 MAP2K4 CSNK2A1 ZNF43 DUS1L PRDX2 SNRPA FOXJ2 UFL1 TAB2 RXYLT1 CHST15 FBXO33 TM9SF2 CLK3 IRF1 FAM120A PDCD10 MRPS30 CFAP298 ICE2 TM6SF1 CIAPIN1 NFAM1 HEATR1 ZNF189 USP49 TET2 MYLK3 COPS7B GTF2B ZNF792 MCPH1 MME PLIN2 MARS2 UNC119 WDR6 MLLT11 BIN2 KNOP1 DCP2 KIAA0930 CDC16 HCLS1 DCAKD SDF4 NNT ZBTB40 LRRN2 RNASEH2B LTBP2 HGH1 DOCK9 TBCC WDR11 MED13L ZNF253 FPGS RALB RWDD2A NUP98 GNAI2 DHX40 SLC30A6 STRADB PSMA5 SP140 SUMO1 PRLR SBF2 ZNF148 RNF44 TBC1D30 TMEM127 DPY19L4 LTBR SNX13 PRKACB RPL29 SAAL1 GIMAP1 HPS4 FHIP2A NUDCD3 RAD54B SLC30A7 PAIP2B PYGL COPS4 CASS4 MRPL47 PARP15 TASOR GPX7 UIMC1 QTRT1 DENND11 RFWD3 ZNF14 UBAP1 CDKL5 HACL2 FGR ELP4 XKR8 SLC25A45 ZNF460 LILRB4 CNN2 LRCH4 RNF170 EVI5 PPP1R16B EVL VNN2 NR3C2 ORC3 NTHL1 TNFRSF1B SLCO3A1 KDM5C GLIPR2 SRI ZNF146 SH3BGRL3 UPF3B DCAF17 KIF22 PPP2R3C SIRT7 SHOC2 RALY KDM3B NIT2 FKBP8 PEX10 ZNF416 RASSF2 WDR89 MRPS35 PPIP5K1 MIER1 PIK3R5 KLC1 IKZF4 KDM4B DNAJC19 DDHD1 RNF111 ZNF512 EXOSC7 WWP2 WDCP NDRG1 GDI1 MED18 DPH2 TIGD5 USP9X HK3 MINPP1 GCLC LMNB1 VPS54 SLC39A13 TKT HIPK3 FBXO25 RAB4B RPS21 ZFYVE27 RPS23 PEAK3 LIMK2 SERBP1 EXOSC10 RFC3 TOP2B CD58 SCAF11 KCMF1 CANT1 RPL9 MRPL1 TUBG1 BKGD NLRP12 CD96 DNAJA3 TRAF5 FANCF SIPA1L1 PELI1 EPHB1 MSH2 TYK2 SLC15A3 PTPRM TIMM22 NLRC3 ZNF385A KDM2B TAF13 QSOX2 VPS4B SLC25A37 ZNF644 URM1 TCF7L2 RPL36A VPS26B KRR1 EIF2B1 CXCR1 DLG1 RIN2 DDX19B PHTF2 UBE2K ZNF79 NBEAL2 KCNJ15 STAU2 TXNL4B PPP2CA RIPOR2 PRPF19 PSMB3 THYN1 UBL5 USP28 IQGAP1 RPL7 PAK2 SH2D3A SLC31A2 MCCC2 ZNF436 NLRP3 LATS2 PTBP3 RTN3 NAA15 DDX21 RPSA XRCC6 TMEM106A WIPI2 FARS2 TRPC4AP PTCD3 LASP1 DHRS7B RNF130 MRPL44 TIGD1 SUPT16H PAIP2 CDIPT PTPN2 USP1 IPO5 SDC2 PI4K2B PORCN DTWD1 UCK1 WNT10B ZNF641 DIS3L2 NMT2 RLF SFXN1 SURF6 GNL2 PLIN3 LHFPL2 CHUK USP16 IRF5 MRTFB CTBP2 RASSF3 TMEM71 GSTCD SH3GLB1 STXBP2 MRPS12 TRIM27 TCIRG1 MAP1S SOWAHD MBD1 RGS14 YDJC TSPYL1 PDPK1 GRB2 MOB1A PTPRCAP SNX10 ERG28 UBXN2B SLC19A1 MTHFD1 RTTN CASD1 KIAA0232 FAS DDX24 RBMX CDC42SE1 PATZ1 SNX3 MYH9 UBA1 ZCCHC9 SMYD5 MSRB2 MTMR3 IL11RA SLC25A15 RGS19 HSPA9 GTPBP8 TP53I13 RPL21 PRKAR1A NRBP1 KIAA0040 ZBTB7B HNRNPA1 OXCT1 UBE2W MAPKAPK3 CMTM2 ZNHIT2 RAB32 FAM8A1 ITGAX VARS1 WDR59 SOD2 DCUN1D5 SORL1 ITPKC TAF12 ZNF592 TOMM70 UBE2V2 ZNF607 KRI1 ZNF654 GAB2 HCAR2 TMEM38B RPS13 RBPJ MRPS18B SMARCD3 CDK19 TOR1A TOMM20 SWAP70 DKC1 CSTF3 DBT CA4 SIGLEC9 STXBP3 GPR171 LAMP2 PPP1R3B SSBP4 USP9Y SPI1 SPRY3 VGLL4 PCMTD1 MRM3 VSIR ZNF486 ITGB7 SMPD3 CAND1 CREB5 S100A9 RAB1B UBE2R2 RNF24 MIER3 TBC1D22A NECAB3 PXN NACA SLC25A12 RRM2B EI24 FRAT1 SPINT1 HNRNPDL GIMAP7 UBE2O SSR4 MEF2D KIAA0753 ETF1 RAB11FIP1 NCOA1 NFKBID RNPEPL1 TSPAN14 SFMBT1 FOXN2 RAB15 SPECC1 MEGF9 SPAG7 NOL10 HGS ENOX2 NUP188 PXK SETD1A YPEL3 SPSB3 PCYOX1L GPSM3 VAMP3 ZNF23 DOK3 ZNF394 NFKB2 SLC30A1 NCF4 TLR1 RAB7A TMEM59 PTPRA GSR ZNF782 USP32 RHBDF2 YEATS4 SCPEP1 ZFP14 STAT4 TPX2 PDCL JKAMP NDFIP2 RALGAPA1 KIF13A TUBB1 PALS1 SLC25A3 PLCG2 CDKAL1 POLR1B CELSR3 MYL12B POLR3D MKNK1 LCP2 RARA DDX3X PTPRE IL1RN DYRK2 MIA2 GTF3A RUFY3 SPRYD3 MTX2 CHST11 RPL31 TCF4 MICAL2 PLCG1 HPCAL4 DEDD UGP2 RPS3A PPIL3 COG6 WHR1 OPHN1 TRAPPC8 ZBED8L MAP4K4 MEX3C WDR26 TEFM USP46 RPS3 RPS4Y1 RAD18 PPHLN1 RUFY1 IMP3 TMBIM6 TTYH2 ZDHHC4 P4HA1 VWF NUCLEOLIN EPRS1 CPAP ZNF444 ZNHIT3 KLF3 METRNL UFSP2 DCAF13 KIDINS220 DDX47 PRDX5 SLC38A1 SLC71A1 DBF4 MNDA NUMB KLHL3 YIPF3 GPAM CEPT1 SERINC1 ZNF467 NUCKS1 FAM53C LAMTOR1 RGL2 SRRD ZBTB41 ZNF746 RPL5 ESF1 KLF12 DHX34 FXN NDUFS8 MPP1 WAS MED13 LSM2 YES1 RAB1A SSBP1 PBX2 SNX11 LIPT1 RPS27A DPEP3 TMCO6 TLCD2 RGMB CAMK2G KLHL24 NFE2L1 ZNF557 PLEKHB2 ZNF91 DENND1A N4BP2 RETREG3 ZFAND3 RPS15 ZNF44 DNAJC16 RPL32 TRAK2 PPP1CB NHP2 MAST3 RCN3 MLKL NBR1 SERTAD1 SV2A SKIC8 FAN1 TAF6L GEMIN6 NOP58 CNTRL DENND5A TRIM11 ZNF519 RICTOR COPS8 MSRA ZNF574 NADK SACS ZNF776 NCF2 MAPRE3 HDAC6 TOMM40 GLYR1 WDFY3 KCTD7 PHC2 RPS20 GDAP2 MSTO1 PHF20L1 RAB5B NIP7 MAP3K2 PROK2 SLC9A1 SBNO2 KCTD9 PFKFB4 GTF2H4 SIPA1 CEACAM4 ZNF41 TMEM168 TRIB2 SP3 RPL26 PRICKLE1 SIGLEC8 LPCAT2 LRP10 FPR1 CALCOCO1 TRMT6 FOXO3 SHLD1 TSEN34 TFE3 SF3A3 OXSM RAB2A GOSR2 WAC ABRAXAS1 OSBPL2 UBN1 NCAPD3 TADA1 RSL24D1 FANCM MXD4 ETS1 TRIM25 PHF3 WDR45 MAPK13 USP4 ZER1 KRCC1 PLIN4 PRAF2 MCTP1 TDP1 RBBP5 ELL ZWINT RPL7A DYRK1A UPF1 IKBIP TAOK3 RHOA SPNS1 NQO2 PEX13 NECAP1 MANBAL SETX IP6K1 LRTOMT FARSB RANBP6 MCM3 NOP2 KNTC1 NBEAL1 LETM1 ZNF623 SVIL DYRK4 GGA3 SPTBN1 TMC8 DDX55 TUBGCP3 ZFP30 TRIM16 RAD51B ZNF251 PPIG SMARCA4 OSTF1 PAOX ZMAT2 STX3 NDUFS5 H3C4 FMNL1 KMT2E RPS4X SLC35C1 RPS24 ZDBF2 PHF12 PLEKHM1 SMARCAD1 WDR4 CR1 RPL37A DIP2B SNX4 SP1 XPO4 PRR14 DCAF12 SDCBP RC3H1 GAB1 RB1CC1 TOMM22 STAG2 PSIP1 VPS13A KLHL21 TOP1 SAMD3 SLC16A13 RNF149 MYO1F PELI2 HIBADH LARS2 POLR3H RBM38 RPL38 RAB31 RGS2 MXD1 MAGED1 EXOSC2 MARK2 NUP54 NOP14 SPEG CARD6 PPP4R2 UBE2B PDK3 DNAJC27 NOC3L SSBP3 TET3 RAC1 NFATC3 FOSL2 PAQR6 GABARAPL2 TMCC3 CHIC2 LTB4R ZNF800 TBC1D14 COQ4 NAT1 RPS12 PCDH9 IPO9 YWHAG RCAN3 NRBF2 RNF19B STAT3 UBR7 VEZT LBH RPS27 PPP2R1B GLMN SLC4A7 RHOG TNFRSF1A FOXO4 CMTM6 RBM47 DDX54 CEP63 RGP1 NUAK2 THAP8 FAM120C ZNF267 TULP4 OS9 MOB3A KCND1 DTWD2 FGD3 TMEM9B LPIN1 SH3GL1 NIPSNAP1 PSEN1 SSR1 H2AC18 NUDT1 SRSF10 PCGF6 CRY1 GOPC R3HDM4 TBL1X PA2G4 SLK USHBP1 EVI2A GPA33 VASP RPL6 PINX1 TASP1 CHMP3 NUDT15 KLF5 MTMR6 WDR7 FRAT2 TNRC18 SKP1 KCTD2 MTMR4 RXRA XPO6 SLC38A9 CFAP44 ZHX2 SPNS3 CSF2RA OSBPL11 VPS45 PIP4P2 TMEM11 MDC1 TOR1AIP1 GLT1D1 CMTM1 ZNF621 SELL ZNF587 YPEL5 STN1 FLOT1 GNG5 PINK1 PEBP1 TSC22D4 PRRT3 CCNJL PELO ZDHHC7 RRP1B POLR2M ZAP70 GSK3B DCK TMEM184B SMAD7 INTS6 KRAS RAF1 MRPL51 ULK1 TIPRL ZXDB MIMS1 UBASH3B PITRM1 PREX1 PDLIM7 CRISPLD2 SELENOO STK35 TMEM156 KDM4C PPP3CC PPP4C IMMP1L PRPS1 SSRP1 COX10 ZDHHC5 F11R PPM1A UBXN8 LUC7L3 GABARAPL1 ZNF260 SYNJ1 PPP1R12C PRKCD SLC25A11 N4BP1 TWF2 PRMT3 H3-3B MAML1 MKNK2 LY9 BCL6 TIMM21 SLC16A3 BLTP3B YOD1 PHLDB2 RCOR1 THOC1 NEMP2 SNRPN SLC9A8 ATR PRR13 NOL11 ZNF236 JAKMIP2 PDCL3 BNIP3L SUSD6 RAP1A MAPK1 MYO9B OGFOD1 METTL2A FTSJ1 HBP1 CSTF2 BORA RPL34 TRIT1 RUFY2 RBM23 MSL1 TMEM164 MICAL1 SLC12A6 CHD1L EXTL3 SEC14L1 CHM MTIF2 TAF5L RAB5C P4HB SIAH1 ZNF396 STAT6 UMPS RPL18 RASGRP4 RNF13 RNF6 VMP1 SPATA2L TYW1 CHMP2A DNAJC3 KIF5B RELA TCHP RYK MRPL28 ZDHHC18 NLRC4 CUL5 VPS11 P2RY13 R3HDM1 YARS2 TCEA1 RPL7L1 WDFY1 KIFAP3 CEP83 TDRD3 MED10 ZNF184 RP2 ST8SIA4 CLEC4E
